Paper: PMC5268381
Gene lists read by software from the paper's tables and supplementary files (Rummagene). Names were converted to human gene symbols, whatever the organism studied; row order is not kept.

Column: pone.0170712.s002.xls-ATB_vs_Control-Unnamed_7
Caption: on genomic location between these lncRNA and the adjacent protein-coding genes was shown in **S1 Table**  Positional relationship between lncRNA and the adjacent protein-coding genes.(XLS)  Click here for additional data file
Genes (35): AHSP, ALOX15B, AZGP1, BAMBI, CFAP61, CHRM3, CLDN22, CRYM, DIPK1B, DNAH3, EBF3, FCGR1A, GASK1B, GNAL, HLA-DQB1, IFT122, INPP4A, KCNK10, LRRK2, MGAT4A, MUC4, NLRP3, OR8S1, PTCH2, PTGER3, PTPN20, RFPL3, RNF175, SCT, SOCS3, SYN3, TACSTD2, TPM1, ZBTB16, ZNF488
